Paper: PMC9010797
Source: Rummagene, which extracts columns of genes from supplementary tables. Genes are given as human symbols even where the study used another organism, and not in the table's order.

Column: main.nxml--Target
Caption: positive and negative populations (see the examples in Figure 1). The dilutions listed in **Table 1**  Antibody panel for mass cytometryCCR4CCR7CXCR4CD56CD279CD3CD16CD25CD27CD123CD1CCD57CD8CD4CD45ROCD19HLA-DRCCR2CCR6CD11CCD69CX3CR1CXCR5CD14CD45RAIFN-γIL-10IL-17AIL-2IL-4IL-6TNF-αFOXP3GM-CSFIL-1βIL-22IL-23
Genes (26): B3GAT1 CCR2 CCR4 CCR6 CCR7 CD14 CD19 CD1C CD27 CD4 CD69 CD8A CX3CR1 CXCR4 CXCR5 FOXP3 IL10 IL17A IL2 IL22 IL3RA IL4 IL6 ITGAX NCAM1 PDCD1
